Paper: PMC10728430
Gene lists read by software from the paper's tables and supplementary files (Rummagene). Names were converted to human gene symbols, whatever the organism studied; row order is not kept.

Column: 41467_2023_Article_43730.nxml--Blood_germline
Caption: 30 tumors that underwent whole genome sequencing, we compared shared noncoding somatic variants (Table **2**)  Shared noncoding variants in paired synchronous bilateral Wilms tumor samples that underwent whole genome sequencing (n = 15)RESTNoTRIM28, BRCA1WT1TRIM28BLMDICER1ASXL1, NYNRIN
Genes (6): BLM CDC73 DICER1 REST TRIM28 WT1

Column: 41467_2023_Article_43730.nxml--Predisposing_germline_variants
Genes (5): BLM DICER1 REST TRIM28 WT1

Column: 41467_2023_43730_MOESM5_ESM.xlsx-SJCRH-GeneName
Caption: Paired synchronous BWT (n = **2**)  Supplementary Data 2
Genes (91): ABCB7 ACTB AEBP1 ANKRD34B AP2B1 ATAT1 ATP6V0C ATP6V1B2 C5orf47 CACNA1F CAMSAP1 CASKIN1 CASQ2 CCDC61 CHD4 CT47B1 CTNNB1 CYP11A1 CYP2D7 DNAH5 DOCK9 DROSHA DSPP EVC FAM199X FRG1 GLDN GPR149 GRM4 H3-3A H3C11 HEATR3 HIPK2 HRNR IFITM5 IGFALS IRS4 KIF5B KLHL22 KRTAP5-5 LARP4 LCN10 LDHAL6B LRRIQ4 LZTR1 MAP3K4 MAP4K4 MCPH1 MDN1 MED12 MMP3 MPHOSPH10 NKX2-1 NLGN3 PPP1R11 PPP1R3A PRR32 PRRC2B PRSS1 PSPC1 PZP RBL2 RBMX RPS15 RXFP3 RYR1 SEC14L3 SEMA3G SHISAL2B SLC34A2 SLC6A20 SLITRK6 SNTG1 SPATA31G1 SPEG STK10 SUN1 TAF1 TAS2R16 TLE2 TMEM151B TNFSF12-TNFSF13 TP53 TTC17 UBE4A UPF3B ZFHX2 ZNF292 ZNF324 ZNF664 ZNF805

Column: 41467_2023_43730_MOESM5_ESM.xlsx-COG-GeneName
Caption: Paired synchronous BWT (n = **2**)  Supplementary Data 2
Genes (253): ABCC12 ACACA ACTB ACTR10 ACTR6 ADGRG3 ALPK2 AMER1 ANAPC4 ANKRD11 AP1B1 APOB ARHGAP6 ARHGAP9 ASAP3 ATP6AP2 ATRNL1 AZU1 BCORL1 BICD2 BTN1A1 C10orf71 C5orf46 CACNA1A CAMK2B CBY2 CCDC88B CCNK CCRL2 CCS CDAN1 CDC14A CDK13 CDK19 CEP350 CHST3 CHST6 CLIP1 COL6A5 COL8A2 COPZ2 COQ10B CPSF3 CRAT CRYBG2 CSMD3 CTNNB1 CTU1 CYC1 DACH1 DAGLA DAZAP1 DBH DDX60 DGCR8 DHCR7 DHX30 DHX36 DICER1 DNAI2 DNHD1 DOHH DOK7 DRC11 DROSHA DSC2 DSCAML1 DUSP4 EBF4 ECPAS EIF1AX ENTREP2 EPS8 EVPL EXO1 EXOC3L4 FAAP20 FAM120C FAM133A FGF12 FLG FNIP1 FRAS1 FRMD6 FSAF1 FUT7 GNB1L GNB4 GPR27 GREB1L GSPT2 H3-3A H3C11 HEATR5A HLA-DQA1 HNRNPM HOGA1 HOXD10 HYAL2 IDH3G IKZF4 IL31RA INAVA INTS1 ITM2C KCNB2 KCND3 KCNH8 KIF6 KRAS KRT10 KRTAP13-2 KRTAP4-1 KSR2 LYG1 MAGEC1 MAGI3 MAML3 MAP3K4 MAP7D3 MAX MED12 MED13L MEF2C MMP17 MORF4L2 MUC12 MUC5B MYCN MYT1 NACA NACAD NAGPA NANOS1 NAP1L2 NATD1 NBEAL2 NCS1 NELL1 NES NEURL4 NLRC5 NME8 NPRL3 NR0B1 NRDC NRP1 NUDT12 OAS1 OBSCN OR4C11 OR4X2 OR52K2 OSBPL8 PACS2 PARD3B PDE4D PDIA2 PIK3CA PIP4K2C PIP4P1 PITPNM2 PKHD1L1 PLBD1 PLCH2 PLD5 PLLP POLK PPCDC PPFIA4 PPL PPM1D PPP1R13L PPP1R15A PRPF38B PRPF8 PSME3 PTK2B QSOX2 R3HDM1 RAB36 RAD17 RAG2 RBBP4 RBM10 RBM33 REG3A RERE RFNG RNASEK RPAP1 RTF1 RYR1 S100P SAMD11 SCN10A SHC4 SHROOM2 SIX1 SIX2 SLC12A1 SLC14A1 SLC17A7 SMC1A SMC1B SNX15 SPAG7 SPTBN5 SRRM5 SRSF4 STAU1 STRN STS TAS2R60 TBX4 TCHH TEP1 TGIF2LY TLE2 TLR8 TMPRSS7 TNNC1 TNRC6A TP53 TPRN TRAPPC10 TRIM15 TRIO TRMT61B TROAP TRPM6 TSG101 TSPAN11 TTN TUBB1 TYRO3 UGT2A2 UNC80 VCX3A VILL VNN2 VPS13A VPS4B XPO5 ZFHX4 ZMYND8 ZNF264 ZNF283 ZNF292 ZNF469 ZNF775 ZSCAN10 ZSCAN12

Column: 41467_2023_43730_MOESM4_ESM.xlsx-COG_and_SJ_to_Report-GeneName
Caption: Sixty-one patients (SJCRH n = **1**)  Supplementary Data 1
Genes (14): ASXL1 BLM BRCA1 BRCA2 CDC73 CTR9 DICER1 KDM3B NYNRIN PALB2 REST TRIM28 TRIP13 WT1

Column: 41467_2023_43730_MOESM7_ESM.xlsx-SNV-GeneName
Caption: 15.3% were the most common, followed by DROSHA (7/85, 8.2%), BCORL1/BCOR (5/85, 5.9%), DGCR8 (**4**)  Supplementary Data 4
Genes (2370): A4GALT AAK1 AASS ABCA1 ABCA8 ABCC1 ABCC5 ABCC9 ABCD1 ABHD17A ABHD5 ABHD8 ABI2 ABI3 ABO ACADM ACAN ACBD7 ACOT7 ACSF3 ACSS2 ACTB ACTR10 ACTR1B ACTR2 ACTR6 ACVR2B ADA ADAM10 ADAM11 ADAM17 ADAM18 ADAM29 ADAM9 ADAMTS12 ADAMTS5 ADAT2 ADCK2 ADCK5 ADGRA3 ADGRB1 ADGRL1 ADIPOR2 ADPRHL1 ADRB1 ADSS2 AEBP1 AEN AFF2 AFF4 AFG2A AGAP2 AGAP4 AGAP6 AGO2 AGRN AHDC1 AHNAK AHNAK2 AHR AIFM3 AJAP1 AK1 AK4 AKAP12 AKAP17A AKNA AKR1C3 AKT2 ALDH4A1 ALDH7A1 ALG1 ALG14 ALG1L2 ALG8 ALMS1 ALOXE3 ANAPC1 ANK1 ANKFY1 ANKRD11 ANKRD13A ANKRD13B ANKRD17 ANKRD30A ANKRD30BL ANKRD34A ANKRD36 ANKRD40 ANKRD7 ANKRD9 ANKS6 ANO1 ANO7 ANO8 ANO9 ANP32A ANP32E ANTXR1 ANXA3 AP1S3 AP3S2 APBA1 APBB1IP APOBEC3A APOL2 APOOL AQP2 AQP7 AR ARFGEF2 ARFIP2 ARGFX ARHGAP23 ARHGAP32 ARHGAP33 ARHGAP35 ARHGAP39 ARHGAP6 ARHGEF10 ARHGEF33 ARHGEF5 ARHGEF7 ARID1A ARID1B ARID3A ARID3B ARL13B ARL4C ARL8A ARMC10 ARNT ARPC1B ARSD ARSF ARVCF ARX ASAP1 ASAP2 ASAP3 ASB3 ASB5 ASB9 ASGR1 ASGR2 ASH1L ASMTL ASPH ASPHD2 ASTN1 ATAD3B ATAT1 ATF1 ATF6B ATG13 ATG9A ATM ATP11A ATP11B ATP6AP1 ATP6V1D ATP7A ATP9A ATPAF1 ATRX ATXN1 ATXN2L ATXN3 ATXN7L1 ATXN7L3 AUTS2 AXIN1 AXL B3GALNT2 B4GALNT1 B4GALT5 B4GALT6 BACH2 BAG1 BAIAP2 BARX2 BASP1 BATF3 BAX BAZ1B BAZ2A BBIP1 BBS5 BCAM BCAP31 BCKDHA BCL11B BCL2L2 BCL3 BCOR BCORL1 BCR BDKRB2 BDNF BEAN1 BEST1 BEST3 BFAR BHLHE40 BHLHE41 BICRA BLOC1S3 BLOC1S5 BLZF1 BMERB1 BMP1 BMS1 BNC2 BOK BORA BPIFB4 BRAF BRAT1 BRCC3 BRD4 BRIP1 BRPF1 BRSK1 BRSK2 BRWD3 BTBD8 C10orf71 C11orf68 C1QC C1QTNF7 C1QTNF9 C1orf116 C1orf122 C1orf21 C1orf94 C20orf203 C20orf96 C2CD4C C2CD5 C2orf68 C2orf69 C4orf51 C5AR1 C6orf132 C6orf58 C9orf152 C9orf50 CA5B CACNA1A CACNA1C CACNA1D CACNA1H CACNA1I CACNB1 CACNG2 CACNG4 CACNG6 CACNG7 CACYBP CADM2 CADM4 CADPS CALML6 CALR CALU CAMK2A CAMK2B CAMK2N1 CAMKK1 CAMTA2 CAP1 CAPN15 CAPN6 CAPNS1 CAPS CAPZA1 CARM1 CARMIL1 CASKIN2 CASP12 CASP2 CASP9 CAST CASTOR2 CASZ1 CAV2 CBARP CBLN1 CBR4 CBS CBX3 CBX8 CCAR2 CCDC112 CCDC117 CCDC122 CCDC141 CCDC144A CCDC159 CCDC174 CCDC178 CCDC61 CCDC77 CCDC85C CCKBR CCL22 CCL5 CCM2 CCNB3 CCNJ CCNJL CCNK CCNT2 CCNYL1 CCR6 CD24 CD2AP CD68 CD80 CD84 CD96 CD99L2 CDAN1 CDC25A CDC25B CDC27 CDC42BPA CDC42BPB CDC42BPG CDC42SE1 CDCA2 CDCA4 CDH11 CDH17 CDH2 CDH23 CDHR5 CDK12 CDK16 CDK2 CDK5R1 CDK5RAP3 CDKN1C CDKN2A CDS2 CEACAM5 CEBPA CEL CELF4 CELF5 CELSR3 CENPB CENPI CENPL CEP135 CEP170 CEP85L CEPT1 CFAP126 CFAP20DC CHAD CHD2 CHD3 CHD4 CHD5 CHKA CHMP1B CHRD CHRDL1 CHRNA7 CHRND CHST1 CHST12 CHST15 CHST6 CIART CILK1 CIMIP5 CISD1 CISD2 CLCN2 CLDN6 CLEC12B CLEC18A CLEC18B CLEC4M CLK2 CLN8 CLPTM1 CLSTN1 CLSTN3 CMPK1 CMPK2 CMTM4 CNBP CNIH3 CNKSR1 CNNM1 CNPY3 CNTLN CNTN5 CNTNAP1 CNTNAP3 CNTROB COG4 COL16A1 COL20A1 COL2A1 COL4A5 COL4A6 COL5A1 COL5A3 COL8A2 COL9A2 COLEC12 COPRS CORO2A CORO2B COX15 COX18 COX7B CPD CPEB1 CPEB2 CPED1 CPLX1 CPNE7 CPZ CREB3L3 CREB5 CREBBP CRELD1 CRIPT CRIPTO3 CRISP1 CRISPLD2 CRPPA CRTAM CRTC2 CRX CRYBG2 CS CSDC2 CSF1 CSK CSMD2 CSNK1E CSNK1G3 CSNK2A2 CSPG4 CSRNP1 CTBP1 CTC1 CTIF CTNNA2 CTNNB1 CTPS2 CTSB CTTNBP2 CTXN1 CUBN CUX1 CWF19L1 CWF19L2 CXorf38 CYB561D1 CYB5R3 CYBC1 CYP1A2 CYP26A1 CYP2A13 CYP2F1 CYP2U1 CYP4F22 CYTH1 DACT3 DAGLA DAND5 DAZAP1 DBNL DCAF1 DCAF10 DCAF12L2 DCAF16 DCAF4L2 DCAF5 DCAKD DCC DCHS1 DCLK2 DCLRE1C DCP1A DCTN5 DCUN1D3 DCUN1D4 DCUN1D5 DCX DDHD2 DDX11 DDX17 DDX21 DEAF1 DENND1A DEPDC5 DGAT1 DGCR8 DGKB DGKQ DGKZ DHFR DHRS3 DHRS4L2 DHX33 DIAPH2 DIO2 DIPK1B DKC1 DLG3 DLG4 DLGAP4 DLL3 DLX4 DMD DMPK DNAAF9 DNAH14 DNAH17 DNAH5 DNAH8 DNAI7 DNAJC14 DNAJC21 DNAJC28 DNASE2 DND1 DNLZ DNMT3A DNMT3L DOK7 DOT1L DPP4 DPY19L2 DPYSL4 DRD4 DRD5 DRICH1 DSCAML1 DSEL DSG3 DSPP DSTYK DTX2 DTX4 DUSP15 DUSP19 DUSP4 DUSP9 DVL3 DZIP1L EBF4 ECHDC3 EEF1A1 EEF2KMT EFR3A EFR3B EFS EGLN3 EGR3 EHBP1L1 EHD4 EHMT2 EIF1AX EIF2AK1 EIF2S3 EIF4E3 EIF4EBP2 EIF4G2 EIF4H ELAVL1 ELAVL3 ELF4 ELK1 ELMO1 ELMO3 EMILIN1 EML3 EML5 EMP3 EMX2 ENAH ENG ENOX1 ENSA ENTPD3 ENTPD5 ENTR1 EOLA1 EPB41L1 EPB41L4A EPB41L4B EPG5 EPHA10 EPHA2 EPHA5 EPHA6 EPHA8 EPHB2 EPHB3 EPHB4 EPPK1 EPS15 EPS8L2 ERAP1 ERAP2 ERBB3 ERBIN ERCC2 ERCC6L ERICH6B ERVV-1 ESPN ESR2 ESX1 ETV1 ETV2 ETV5 EVC EVC2 EVI5 EVL EVX2 EXD1 EXD3 EXOSC6 EZR F5 FAF1 FAHD1 FAM110B FAM124A FAM133A FAM163A FAM168A FAM186A FAM193B FAM20B FAM216A FAM217B FAM43A FAM47A FAM47C FAM53A FAM86B1 FAM8A1 FAM90A10 FAM90A20 FANCD2 FANCG FBXL13 FBXL17 FBXL19 FBXL3 FBXO11 FBXO2 FBXO9 FBXW10 FBXW4 FCGBP FCGR1A FDX2 FER FER1L5 FGD6 FGF18 FGF3 FGFR1 FGFR3 FGL2 FGR FHL1 FHL3 FIGNL2 FITM1 FLG FLG2 FLT1 FLT4 FMN1 FMN2 FMNL2 FMR1 FN3K FNBP1 FOXA1 FOXA2 FOXA3 FOXB2 FOXD4 FOXD4L3 FOXD4L5 FOXD4L6 FOXE3 FOXG1 FOXI2 FOXK1 FOXL2NB FOXN3 FOXO3 FOXP1 FPR1 FRG1 FRG2B FRG2C FRMD4B FRMD6 FRMPD4 FRS3 FSCB FSTL3 FXYD1 FZD2 FZD4 FZD6 GABBR1 GABBR2 GADD45B GALE GALNT15 GALNT6 GALNT7 GANAB GAS6 GATAD2A GATD1 GBE1 GCC2 GCLM GCNA GCSAML GDAP2 GDI1 GDPD1 GEMIN8 GFER GFRA1 GGA3 GGNBP2 GGT5 GIGYF2 GIPC3 GJB4 GJB5 GK5 GLIPR1 GLIS3 GLRA2 GLT1D1 GLTP GNA12 GNA13 GNAI1 GNAI3 GNAO1 GNG13 GNL3L GNS GOLGA4 GOLGA6C GOLGA6D GOLGA6L1 GOLGA6L10 GOLGA6L6 GOLGA7B GOLGA8A GOLPH3 GOSR1 GP1BA GPAT2 GPAT4 GPATCH1 GPC1 GPC3 GPC4 GPD2 GPM6A GPR107 GPR108 GPR12 GPR137 GPR173 GPR37L1 GPR68 GPR83 GRAMD2A GRB14 GRB2 GRIA1 GRIA3 GRID1 GRIK5 GRINA GRIP2 GRPR GRSF1 GRWD1 GSAP GSE1 GSK3A GSK3B GSTCD GSTO1 GTF2A1 GTF2H2 GTF2IRD2B GTPBP3 GUCA1B GULP1 H1-0 H1-10 H2BC11 H3-3A HACD2 HAND2 HAPSTR1 HAS2 HAUS6 HAUS7 HAVCR1 HBS1L HCLS1 HCN2 HCN4 HDAC11 HDAC2 HDAC7 HDDC2 HDGFL2 HEBP1 HEG1 HELZ HELZ2 HERC2 HES2 HEXIM1 HFE HHEX HIC1 HIC2 HID1 HIF3A HIP1R HIPK2 HLA-A HLA-B HLA-DQA2 HLA-DRB1 HLA-DRB5 HM13 HMGA1 HMGA2 HMGN1 HMX3 HNRNPA0 HNRNPC HNRNPL HNRNPU HNRNPUL1 HNRNPUL2 HOOK1 HOXA13 HOXB4 HOXB8 HOXC11 HOXD4 HOXD8 HRH3 HRNR HS2ST1 HS3ST4 HS6ST1 HSPD1 HSPG2 HSPH1 HTR1D HUWE1 HYCC2 HYDIN HYI HYLS1 HYPK IER5L IFNAR2 IFNGR2 IFNLR1 IFT140 IFT54 IFT81 IGDCC3 IGF1R IGF2 IGF2BP1 IGF2BP2 IGFBP2 IGFN1 IGSF21 IGSF3 IKZF1 IL17RA IL18RAP IL27RA IL32 INF2 ING1 INO80C INPP5E INPP5F INSR INSYN1 INTS11 INTS4 INTS6L IPO9 IQCE IQCJ IQSEC2 IREB2 IRF1 IRF2BPL ISG20L2 ISLR2 ISY1 ISYNA1 ITCH ITGA2 ITGA5 ITGB1BP1 ITGB4 ITGB8 ITM2C ITPKA IVL JADE2 JAG2 JAK2 JARID2 JCAD JMJD6 JMY JOSD1 JPH1 JPH2 JUND KANSL1L KANSL3 KAT2B KAT6B KATNBL1 KCMF1 KCNA4 KCNA6 KCNB1 KCNC3 KCND1 KCNG2 KCNH2 KCNH3 KCNH6 KCNIP4 KCNJ9 KCNQ1 KCTD12 KCTD3 KDM1B KDM2B KDM3B KDM4C KDM5A KDM5C KDM6B KHDC1L KHSRP KIAA0040 KIAA0825 KIAA0930 KIF1B KIF3B KIF4A KIF7 KIFC1 KIFC2 KIR2DL3 KIRREL1 KLC2 KLF10 KLF13 KLF14 KLF16 KLF8 KLHL13 KLHL23 KLHL3 KLHL34 KLK4 KLRC3 KMT2C KMT5A KPNB1 KRT1 KRT10 KRT17 KRT24 KRT77 KRTAP1-1 KRTAP10-10 KRTAP10-6 KRTAP10-7 KRTAP4-1 KRTAP4-11 KRTAP4-12 KRTAP4-2 KRTAP4-5 KRTAP4-7 KRTAP4-8 KRTAP4-9 KRTAP5-1 KRTAP5-10 KRTAP5-2 KRTAP5-3 KRTAP5-4 KRTAP5-5 KRTAP5-7 KRTAP9-9 KSR1 KSR2 KTN1 L1TD1 L3MBTL3 LACC1 LACTB LAD1 LAIR1 LAMA5 LAMC1 LAMC3 LAMP1 LAMTOR1 LAMTOR3 LARP1 LASP1 LCN1 LCORL LDB3 LEP LHFPL5 LHFPL6 LHPP LIAT1 LILRA2 LILRA4 LILRB1 LILRB3 LIMK1 LIMS1 LIN28A LIN7A LLGL1 LLGL2 LMBRD1 LMF2 LMLN LMTK3 LNPEP LNPK LONRF2 LOXHD1 LOXL1 LPAR4 LPP LRP3 LRRC19 LRRC2 LRRC32 LRRC37A3 LRRC4 LRRC41 LRRC55 LRRC59 LRRC8A LRRIQ3 LRRK1 LRRK2 LRRN4CL LRRTM2 LRTOMT LSAMP LSM14B LTBP3 LY6H LYSMD2 MAB21L2 MAB21L3 MACF1 MACO1 MAF MAFA MAFG MAFK MAGEA2 MAGEB3 MAGEB6 MAGEC1 MAGEL2 MAGI1 MAMSTR MAN1A2 MAN2B1 MANBAL MAOA MAP1A MAP1B MAP3K1 MAP3K10 MAP3K14 MAP4K1 MAP4K3 MAP4K4 MAP7 MAP7D1 MAP7D2 MAP9 MAPK11 MAPK6 MAPKAPK2 MAPRE1 MAPT MARCKS MARF1 MARK3 MAS1 MAST1 MAST2 MAT2A MBD2 MBD6 MBOAT1 MBTD1 MCFD2 MCM8 MCTP1 MDC1 MDGA1 MDGA2 MDM4 MDN1 ME1 ME3 MED1 MED12 MED19 MED22 MED26 MED27 MEF2D MEGF8 MEIS2 MEMO1 METAP2 METTL21A METTL8 METTL9 MEX3A MEX3D MFHAS1 MGAT2 MGAT3 MGAT5B MGME1 MGRN1 MIA2 MICALL2 MICOS10 MID1IP1 MIDEAS MITD1 MLLT1 MLLT10 MLLT6 MLXIPL MMGT1 MMP14 MMP17 MMS22L MN1 MON2 MORC2 MOSMO MPDU1 MPEG1 MPPED1 MPV17 MPV17L MRAP2 MRE11 MRGPRX3 MROH6 MRPL17 MRPL41 MS4A6A MSH2 MSI1 MSI2 MSL1 MST1 MTA1 MTA2 MTA3 MTBP MTF1 MTFMT MTHFD1L MTMR12 MTMR3 MTRF1L MTURN MUC12 MUC16 MUC17 MUC21 MUC22 MUC4 MUC5B MUC6 MUC7 MUCL1 MUCL3 MVB12A MVB12B MXRA5 MXRA7 MYADM MYBBP1A MYC MYEF2 MYH15 MYO15B MYO18A MYO18B MYO1F MYO5B MYOD1 MYOG MYPOP MYRF MYT1 MZT2B N4BP1 NAA38 NAA40 NAA60 NAALADL2 NACA NACAD NANOG NAP1L1 NASP NAV1 NBEA NBL1 NBPF1 NBPF10 NBPF14 NBPF15 NBPF3 NBPF6 NBPF9 NCALD NCAM1 NCAN NCOR2 NDRG2 NDST1 NDUFC2 NEB NECTIN1 NECTIN4 NEFH NEK4 NEO1 NEUROD2 NF1 NF2 NFATC2IP NFATC3 NFE2L1 NFIA NFIC NFIX NGEF NHERF2 NHSL1 NHSL3 NIBAN1 NIPBL NKD1 NKD2 NKTR NKX2-2 NKX2-3 NKX3-2 NLGN2 NLGN4Y NLRP4 NOBOX NOC4L NOL9 NONO NOS3 NOTCH1 NOVA1 NOVA2 NPAS2 NPAS3 NPEPPS NPTX1 NPTXR NR1D2 NR2F1 NR2F2 NR2F6 NR5A2 NRAP NRDC NREP NRK NRN1 NRXN2 NSD3 NSMCE4A NSMF NSUN4 NT5DC2 NT5DC3 NTF4 NTN1 NUCKS1 NUDT11 NUDT4 NUS1 NUTF2 NUTM2A NUTM2D NUTM2G NWD1 NXN NXNL2 NXPH3 NYNRIN NYX OBSCN OBSL1 ODAD2 OGFOD3 OGFR OGT OLFM1 OLFM2 OLFML2A OLIG1 OLIG2 OPHN1 OR11A1 OR13C2 OR2L8 OR2T29 OR2T33 OR2T8 OR51A4 OR5H14 OR7E24 OR7G3 ORC4 ORM1 OSBPL6 OSR1 OTOF OTOGL OTUD4 OTUD6A OTULINL OVGP1 P2RX5 P2RX7 PABPC1 PACS1 PACS2 PADI3 PAFAH1B1 PAK1 PAK2 PAK5 PALM2AKAP2 PALS1 PAN3 PANK2 PANK4 PAPPA PARD3 PARP11 PARP14 PARP4 PARVA PATJ PATL1 PATZ1 PAX2 PAX7 PAX8 PAXBP1 PBLD PBRM1 PBX2 PBX3 PCARE PCBP2 PCBP4 PCDH11X PCDH11Y PCDHB11 PCDHB3 PCGF2 PCM1 PCMTD1 PCNX3 PCSK1N PCSK4 PCSK6 PCYT1B PCYT2 PDE11A PDE7B PDGFA PDGFB PDP2 PDPK1 PDS5B PDX1 PDZD4 PDZD7 PEBP1 PEG10 PERM1 PEX11B PEX26 PFKFB3 PGAP1 PGAP2 PGCKA1 PGGHG PGGT1B PGM2L1 PGPEP1 PGR PHACTR4 PHC1 PHF12 PHF21A PHF21B PHF23 PHF5A PHF7 PHGR1 PHKB PHLPP1 PIAS2 PIAS4 PICK1 PIGM PIK3AP1 PIK3R1 PIKFYVE PIM2 PIP4K2A PIP4P1 PIP5K1C PITPNA PITPNM1 PKD1 PKDCC PKHD1L1 PKN2 PKP1 PKP2 PLA1A PLA2G7 PLCB1 PLCB3 PLCD3 PLCXD1 PLD2 PLD5 PLEKHA7 PLEKHB1 PLEKHG4 PLEKHM2 PLEKHS1 PLGLB1 PLIN4 PLPPR3 PLS1 PML PMVK PNMA5 PNMA8B PNPLA2 PNPLA4 PNPLA7 PODN PODNL1 POF1B POGZ POLD2 POLDIP3 POLH POLR1A POLR2A POLR2C POLR2J POLR2J2 POLR2J3 POM121C POMZP3 POPDC2 POTEB POTED POTEF POTEM POU2AF3 POU2F1 POU2F2 POU3F3 POU4F1 POU5F1B POU6F2 PPFIA3 PPIAL4G PPIC PPIL6 PPM1E PPM1H PPM1K PPM1N PPP1CB PPP1R13L PPP1R14B PPP1R21 PPP1R26 PPP1R3F PPP2CB PPP2R2A PPP2R2C PPP3CA PPP3R1 PPP4R1 PPP6R1 PPT2 PRAG1 PRAM1 PRAMEF1 PRAMEF6 PRB1 PRB2 PRB3 PRB4 PRDM1 PRDM13 PRDM16 PRDM2 PRDM8 PRDM9 PRELP PRG4 PRH1 PRKAA2 PRKACA PRKAR1B PRKCE PRKCG PRKCI PRKCQ PRKRA PRPF19 PRPF40B PRPF8 PRR12 PRR13 PRR19 PRR21 PRR22 PRR30 PRRC2B PRRG1 PRRG2 PRRT2 PRRX2 PRSS3 PRXL2A PSAPL1 PSD PSEN2 PSG2 PSG5 PSG6 PSMA8 PSMC5 PSMC6 PTCD3 PTCHD1 PTGES2 PTGIS PTMA PTOV1 PTPN14 PTPN23 PTPN3 PTPN4 PTPRJ PTPRR PTPRU PTS PYGO1 PYGO2 QKI QRICH2 QSOX1 RAB11FIP4 RAB12 RAB22A RAB27B RAB3A RAB3D RAB3IP RAB40C RAB5B RAB6B RABL2B RABL6 RAC3 RAD1 RAD50 RAD51B RALGAPA1 RANBP2 RANBP9 RAP1GAP2 RAP2B RAP2C RAPGEF1 RAPGEF5 RARA RARG RASA4 RASAL2 RASGRF1 RASSF10 RBBP4 RBCK1 RBFA RBFOX1 RBFOX3 RBM11 RBM20 RBM26 RBM27 RBM33 RBM39 RBM41 RBM42 RBM6 RBMS1 RBMS2 RBMX RBMXL1 RBMXL3 RBMY1F RBPMS RBPMS2 RC3H1 RCC2 RCE1 RCOR1 RCOR2 RDH11 RECQL RELL1 RELN REPS2 RET RETREG1 RETREG2 REV1 RFK RFNG RFPL1 RFWD3 RFX1 RGPD1 RGPD4 RHBG RHNO1 RHOA RHOT1 RHOXF2B RIMKLA RIN3 RIT1 RLIM RNASE2 RNF11 RNF145 RNF150 RNF168 RNF2 RNF208 RNF24 RNF44 RNPEPL1 RORA RP1L1 RPGR RPL13A RPL27A RPN1 RPS13 RPS6KA6 RPTN RRAGC RRAGD RREB1 RRP15 RS1 RTL9 RTN4 RTN4R RUBCN RUNX1T1 RUNX2 RUNX3 RXRG RYR2 S100A1 S1PR2 S1PR5 SACK1H SALL3 SAMD1 SAMD14 SAPCD2 SARDH SASH1 SATB2 SBF1 SBK1 SCAMP5 SCAP SCD SCLY SCML4 SCN11A SCN4B SCNN1G SCOC SCP2 SCRT1 SCRT2 SDHA SDK2 SDR39U1 SEC14L1 SEC14L3 SEC14L4 SEL1L3 SELENON SELL SEMA3E SEMA4C SEMA6A SEMA7A SEMG1 SENP8 SEPHS1 SERINC5 SERPINA9 SERPING1 SERTAD2 SET SETBP1 SETD1A SETD1B SETD5 SEZ6L SEZ6L2 SF3A2 SF3A3 SFPQ SFR1 SFXN5 SGK1 SGSM2 SGTB SH2B1 SH3BP1 SH3BP4 SH3BP5L SH3KBP1 SH3PXD2A SHANK1 SHANK3 SHD SHISA7 SHISA9 SHISAL1 SHOC2 SHOX2 SHROOM1 SHTN1 SI SIAH3 SIGLEC10 SIGLEC11 SIGLEC16 SIK1 SIMC1 SIPA1L3 SIRPA SIRPB1 SIRT4 SIX2 SIX5 SKAP2 SKI SKIDA1 SKP1 SLC12A6 SLC13A5 SLC14A1 SLC15A1 SLC23A2 SLC25A44 SLC25A5 SLC25A51 SLC26A3 SLC26A4 SLC26A6 SLC26A9 SLC30A4 SLC32A1 SLC34A3 SLC35D4 SLC35E2B SLC35F1 SLC35G5 SLC36A2 SLC37A1 SLC38A1 SLC38A12 SLC39A5 SLC41A2 SLC44A2 SLC5A2 SLC68A1 SLC6A14 SLC6A17 SLC6A2 SLC6A3 SLC6A6 SLC7A8 SLC8A2 SLC9A3 SLC9A5 SLC9A8 SLC9B1 SLITRK4 SMAD6 SMARCA2 SMARCA5 SMARCC1 SMARCC2 SMARCD1 SMC1B SMC2 SMG7 SMYD2 SNED1 SNX1 SNX12 SNX17 SNX18 SNX22 SNX27 SNX29 SNX8 SORBS3 SOX1 SOX12 SOX2 SOX21 SOX3 SOX5 SP3 SP8 SP9 SPAG1 SPAG7 SPAG9 SPANXN2 SPATA31D4 SPATA31H1 SPATA33 SPATC1 SPATC1L SPDYE3 SPDYE5 SPDYE6 SPIDR SPINT2 SPIRE2 SPOCK1 SPTB SPTBN5 SQSTM1 SRCIN1 SRD5A3 SREBF2 SRF SRGAP3 SRP72 SRPK3 SRR SRRM1 SRSF10 SRSF6 SSC5D SSX2 ST3GAL5 ST8SIA3 ST8SIA5 STAG2 STAM2 STAT2 STEAP2 STEAP4 STEEP1 STK10 STK32C STMN3 STOM STRADA STRN3 STUM STX16 STXBP4 SUSD6 SUZ12 SV2A SV2B SVEP1 SVIL SYAP1 SYDE1 SYN2 SYNCRIP SYNGAP1 SYNPO2 SYNPO2L SYT1 SYTL4 TAAR5 TACC1 TAF15 TAF4 TAFA4 TAFA5 TAMALIN TANC1 TAOK1 TAOK3 TAP2 TAPT1 TAS2R30 TAS2R43 TATDN2 TBC1D10A TBC1D15 TBC1D16 TBC1D22B TBC1D28 TBC1D2B TBC1D3C TBC1D8B TBCCD1 TBKBP1 TBL1X TBL1XR1 TBPL2 TBR1 TBX2 TBX21 TBX6 TBXA2R TCEA3 TCF15 TCF20 TCF4 TCF7L2 TCFL5 TCHH TDG TDRD12 TDRP TEAD3 TECPR2 TEDC1 TENT5B TEX14 TFAP4 TFRC TGFB2 THEMIS2 THRA THSD1 THSD4 TIAL1 TIMP2 TINAGL1 TIPRL TK2 TLCD2 TLCD3B TLE2 TLE5 TLX1 TM4SF18 TM4SF20 TM9SF2 TMCC2 TMED10 TMED9 TMEM108 TMEM120B TMEM121B TMEM128 TMEM160 TMEM164 TMEM171 TMEM178A TMEM179B TMEM223 TMEM236 TMEM240 TMEM255A TMEM35A TMLHE TMOD1 TMOD2 TMTC1 TMTC2 TMUB2 TNFAIP8 TNFRSF10C TNFRSF11A TNFRSF13B TNFRSF21 TNFRSF4 TNFSF12-TNFSF13 TNFSF9 TNK2 TNPO2 TNRC18 TNRC6B TNS1 TNS4 TNXB TOMM20 TONSL TOR1AIP2 TOR3A TP53I3 TPM3 TPP2 TPPP TPRG1 TPRG1L TPSAB1 TPTE2 TRA2A TRAT1 TREML2 TRERF1 TRIM13 TRIM17 TRIM28 TRIM34 TRIM35 TRIM45 TRIM48 TRIM51 TRIM56 TRIM62 TRIM64B TRIM72 TRIO TRIOBP TRIP11 TRMT10B TRMT2B TRMT9B TROAP TRRAP TSC22D4 TSHZ2 TSLIG3B TSPAN17 TSPAN32 TSPAN9 TSPY1 TTC23 TTC3 TTC9 TTLL3 TTLL9 TTYH1 TTYH3 TUBA3C TUBA8 TUBB TUBB1 TUBB4B TUBB8 TULP4 TXLNA TXNDC16 TXNDC2 TXNDC5 TXNL1 TYRO3 TYW1B U2AF1 U2AF2 UBA2 UBA52 UBALD2 UBB UBC UBE2D3 UBE2Q1 UBLCP1 UBP1 UBQLN1 UBQLN4 UBR5 UBR7 UBTFL1 UBXN11 UBXN6 UGGT1 UGT1A3 UGT2A3 UGT2B11 ULK1 UMOD UMODL1 UNC119B UNK UPF3A UPF3B UPK1A UQCC3 UQCRC1 UQCRHL URB1 USB1 USF2 USH1C USP12 USP14 USP2 USP31 USP35 USP51 USP6NL USP7 USP9X UST UTP18 UTP25 UTP6 VAMP2 VAPB VAV2 VAX1 VCF2 VCP VCPIP1 VCX VCX3A VCX3B VDR VEGFA VENTX VMA12 VPS35 VPS37B VPS37C VPS53 VSIG2 VWA1 WAC WARS1 WAS WASF1 WASHC1 WASHC2C WDFY3 WDR13 WDR41 WDR59 WDR83 WDSUB1 WIPF2 WIPF3 WIPI2 WNK2 WNK3 WNK4 WNT2B WNT4 WNT7B WNT9A WRN WSCD2 WTIP WWOX WWP2 XCL1 XIAP XKR9 XPO7 XRCC1 XRCC6 XYLT1 XYLT2 YBEY YBX1 YES1 YPEL4 YTHDC2 YTHDF1 YWHAG YWHAH YY1 YY1AP1 ZAN ZBED4 ZBTB12 ZBTB14 ZBTB18 ZBTB7A ZC3H12A ZC3H13 ZC3H6 ZC3H7A ZC3HAV1 ZC4H2 ZCCHC12 ZCCHC13 ZCCHC18 ZCCHC2 ZCCHC3 ZDBF2 ZDHHC11 ZDHHC13 ZDHHC15 ZDHHC5 ZDHHC8 ZEB1 ZFAND5 ZFHX3 ZFHX4 ZFP36L2 ZFP41 ZFP91 ZFPM1 ZFX ZFY ZIC1 ZIC5 ZKSCAN2 ZMIZ2 ZMYM2 ZNF175 ZNF182 ZNF189 ZNF195 ZNF208 ZNF213 ZNF219 ZNF221 ZNF254 ZNF257 ZNF273 ZNF283 ZNF285 ZNF304 ZNF318 ZNF320 ZNF322 ZNF324B ZNF326 ZNF335 ZNF343 ZNF417 ZNF43 ZNF444 ZNF479 ZNF492 ZNF493 ZNF516 ZNF564 ZNF57 ZNF578 ZNF594 ZNF599 ZNF608 ZNF616 ZNF618 ZNF619 ZNF621 ZNF629 ZNF652 ZNF665 ZNF681 ZNF687 ZNF703 ZNF705D ZNF708 ZNF711 ZNF714 ZNF717 ZNF721 ZNF732 ZNF74 ZNF776 ZNF780A ZNF780B ZNF787 ZNF799 ZNF805 ZNF814 ZNF83 ZNF836 ZNF844 ZNF845 ZNF850 ZNF865 ZNF91 ZNF99 ZNRF1 ZRANB1 ZSCAN5A ZYG11A

Column: 41467_2023_43730_MOESM7_ESM.xlsx-Indel-GeneName
Caption: 15.3% were the most common, followed by DROSHA (7/85, 8.2%), BCORL1/BCOR (5/85, 5.9%), DGCR8 (**4**)  Supplementary Data 4
Genes (15): BEND4 CAPNS1 CEBPA CUL4B FOXJ2 INTS1 JAKMIP1 LRP8 MYCBP2 NAP1L3 RBM10 TAF15 TCHH XAF1 ZC3H3
